Gene lists read by software from the paper's tables and supplementary files (Rummagene). Names were converted to human gene symbols, whatever the organism studied; row order is not kept.

Genes (31): AKT1, AKT2, AKT3, ARAF, BAD, BRAF, CDKN1A, CDKN1B, EGFR, EIF4EBP1, ERBB2, ERBB3, GSK3B, JUN, MAP2K1, MAPK1, MAPK3, MAPK8, MTOR, NRAS, NRG1, PIK3CA, PIK3R1, PIK3R2, PRKCA, PRKCB, RAF1, RPS6KB1, SHC1, SRC, STAT5A
Column: Table_3.XLSX-Important_Pathway-Note_Differential_proteins_in_three_important_pathways
Caption: shown in the volcano map (Figure 6A). All the differential proteins were summarized in **Supplementary Table S3**  Differential proteins in important pathways  Click here for additional data file

Genes (45): AKT1, AKT2, AKT3, BAD, BCL2, BCL2L11, CCND1, CCNE1, CCNE2, CDKN1A, CDKN1B, COL6A1, EGFR, EIF4E, EIF4EBP1, FN1, FOXO3, GSK3B, IRS1, ITGA2, KDR, KIT, MAP2K1, MAPK1, MAPK3, MET, MTOR, NFKB1, NRAS, PIK3CA, PIK3R1, PIK3R2, PRKCA, PTEN, RAF1, RPS6, RPS6KB1, RPTOR, STK11, SYK, TP53, TSC1, TSC2, YWHAE, YWHAZ
Column: Table_3.XLSX-Important_Pathway-Unnamed_1
Caption: shown in the volcano map (Figure 6A). All the differential proteins were summarized in **Supplementary Table S3**  Differential proteins in important pathways  Click here for additional data file

Genes (24): AKT1, AKT1S1, AKT2, AKT3, BRAF, EIF4E, EIF4EBP1, IRS1, MAPK1, MAPK3, MTOR, PIK3CA, PIK3R1, PIK3R2, PRKCA, PRKCB, PTEN, RICTOR, RPS6, RPS6KB1, RPTOR, STK11, TSC1, TSC2
Column: Table_3.XLSX-Important_Pathway-Unnamed_2
Caption: shown in the volcano map (Figure 6A). All the differential proteins were summarized in **Supplementary Table S3**  Differential proteins in important pathways  Click here for additional data file

Genes (59): AKT1, AKT1S1, AKT2, AKT3, ARAF, BAD, BCL2, BCL2L11, BCR, BRAF, CCND1, CCNE1, CCNE2, CDKN1A, CDKN1B, COL6A1, EGFR, EIF4E, EIF4EBP1, ERBB2, ERBB3, FN1, FOXO3, GSK3B, IRS1, ITGA2, JUN, KDR, KIT, MAP2K1, MAPK1, MAPK3, MAPK8, MET, MTOR, NFKB1, NRAS, NRG1, PIK3CA, PIK3R1, PIK3R2, PRKCA, PRKCB, PTEN, RAF1, RICTOR, RPS6, RPS6KB1, RPTOR, SHC1, SRC, STAT5A, STK11, SYK, TP53, TSC1, TSC2, YWHAE, YWHAZ
Column: Table_3.XLSX-Important_Pathway-Unnamed_3
Caption: shown in the volcano map (Figure 6A). All the differential proteins were summarized in **Supplementary Table S3**  Differential proteins in important pathways  Click here for additional data file

Paper: PMC7750483
